Source: Rummagene, which extracts columns of genes from supplementary tables. Genes are given as human symbols even where the study used another organism, and not in the table's order.

Genes (1654): RXRB YWHAG AURKA GCN1 MYO9B RFC4 POLR1C PNO1 HELZ2 CEBPZ DNAJA3 TUFM DYNC2I2 THADA UHRF2 MRPL50 EIF3D OTUB1 HNRNPH2 GMDS EIF3I RBM7 CBX4 NCAPD2 SLC1A5 CENPVL2 FAM91A1 CTBP2 PTBP1 DCTN4 FARSA YBX1 KRT2 RCOR3 SIRT1 RPL12 CCT4 CEP170 MRPL15 SMC1A SMU1 LSM12 TOMM22 GZF1 EIF3L DDX47 COPB2 GID8 ADARB1 KDM1A HNRNPL RPL39 TUBA1B DUS1L KRT1 DCTN1 EIF4G1 HSP90B1 XPO1 TRIP12 UBTF SLC25A5 RPS9 SLC25A24 NGDN MAEA MYL6 LRRC59 DNAJB11 ZFR EEFSEC SAMD4B H3-3B RPL30 MRPS2 FAF2 HSPA1A ACAD11 AIMP2 LARP1 CWC22 TRIM28 RTRAF ERH RPS15 CPSF2 CAT POLR1B PPP6R3 DDX1 TSPYL1 CLTC GTF2I P4HB EMD RUVBL1 PABPC1 HSPD1 PRKAR1A KHDRBS1 RPS25 MYO1D ARIH2 FKBP3 POLG TDRD3 C1QB POLG2 PRMT5 PTPN1 KRR1 DYNC1H1 RPL13A ZKSCAN1 ATXN2L NXF1 NCAPG2 PKP2 SEC24B CUL7 NOB1 TLE3 CCT3 RPL18A ZNF189 NAA50 RBMX WRN ACLY TJP1 H4C1 CMSS1 RBM3 NOC3L ZNF624 PATZ1 RRP1 EPB41L2 ZMYM4 CBX2 THAP11 MRPL46 COQ8B UBA1 PHAX RBMXL1 MRPS14 CSNK2A2 RAD17 MAP7D1 SART3 ARL6IP5 MCM5 CHTOP IDH3B MRPS26 CASC3 HNRNPD RPL18 MSH2 LMF2 NOL9 KIF2A RPS14 PRKCSH CAPZA1 ZNHIT2 ACAT1 UGDH MDH2 KRT10 TRMT10C SORD MRPL17 SAMHD1 CTCF ACAA2 ZBTB34 IARS2 NOP10 ATP6V1B2 ARMC8 ZNF326 CNOT7 H2AC1 RCL1 HNRNPA1 APOBEC3C RPS18 HLTF CPSF7 NTMT1 DUSP11 LACTB PDIA6 HOXB9 SPICE1 EIF3F RPL27 LSG1 UBA2 SPATS2L THOC2 ESF1 STAU2 TP53 SACK1H NUCLEOLIN PSMD6 VARS1 SSRP1 HNRNPDL NSUN2 SNAP47 UNC45A MRFAP1 IRAK1 RAP2C RPL8 WDR6 STEEP1 XRCC4 RBM15 SRSF11 NACA AP2B1 RMP64 AAR2 SRSF6 UBR5 TPM1 SRP19 PTDSS1 POP1 MAGOHB CLPB LDHB ZNRD2 EXOSC10 THRAP3 RPP25L GSTP1 TEFM ACAT2 TBL2 PSMD13 DARS2 CDC45 YWHAB H2AZ2 RPTOR CLTA MARS1 SRSF4 SLC25A6 ABCA1 RBFOX2 GTF3C2 SAP18 DDB1 SLC25A22 MTMR1 MACROH2A1 TRA2B TUBA8 NR2F1 QARS1 ZNF592 ATP2A2 PBRM1 RPL31 SPTY2D1 NOP2 SURF6 EIF2B1 BYSL HSP90AB1 SRRM2 POLR2B XRCC5 NAP1L1 ZFP36L1 SEC63 NIP7 GYS1 VRK3 LBR SMARCA5 TMEM33 NUP133 ANAPC4 SEC23B GPATCH4 POLR2C RNF138 RPL9 GATA4 TUBA1C GLE1 IGF2BP2 ARAF DYNLL1 OBI1 WRAP53 DDX27 IMP4 HNRNPU DAXX ALDH1B1 CRCP PABPC4 COPE PRDM10 SKIC8 SIX1 HPX MRPS27 BOP1 DLD NONO NT5DC2 ZCCHC9 NAE1 RRP8 ATP5ME LARP4 ANXA6 LRPPRC GNL3 DNA2 FUS RPSA GART RECQL4 KPNA3 DHX29 MTA2 RPL23A GMPS TMED3 RPL24 KHSRP AUTS2 ZBTB11 EIF2A DDX20 MRPL11 ZNF746 NTPCR EEF1B2 EPRS1 GALK1 KPNB1 RPA1 RBBP4 SF3B3 ZNF770 CSNK1E TRMT1L EXOSC2 CSNK2B ALDH18A1 CENPU SKIC2 ZNF277 MCM7 CCDC47 SREK1 EBNA1BP2 SF3A3 EXD2 PSMC2 MKRN2 TMEM43 FAM120A PXDN EXOC5 UTP4 DNAJB1 STAU1 MYH14 CD2BP2 AP3D1 DCAF7 RPS29 LSM1 COPA DDX5 TUBGCP3 UTP14A PTGES3 CTBP1 NHLRC2 BANF1 SNRNP40 TAF15 CACYBP EIF2S3 UBR4 HMGA2 PGK1 TXLNG BAIAP2L1 RRS1 IDH3G MECP2 RBM27 IQGAP2 GNL2 ASF1B TUBGCP2 DUSP9 YBX3 SLC25A12 NDUFA6 LOC102724159 RO60 TOP3A ZNF584 SSBP1 FANCI RPS4X BTF3 DFFA KEAP1 FAM193B EIF2B2 UQCRC2 ACOT7 THEM6 TRIM8 CORO1C MRPS25 RPL5 ATP6V1A IGBP1 RPL37A SF3B2 H1-2 COPG1 RPL34 STON2 GLA BCLAF1 DHX9 RAF1 LTN1 EIF4A3 CLUH SSR1 PYGL CDKN2A ACSL4 CCNK CLPX DIDO1 MAP7D3 NPM1 RBM12B TOP1 MORF4L2 DDX21 SLC25A11 DDX51 PRRC2B PDCD2L MYO1B ACP1 HSD17B10 SLC25A3 LUC7L2 EIF2AK2 WDR77 RRP1B CORO1B LUC7L3 EIF1AY PRPF3 RTCB IMPDH1 HNRNPH1 PSPC1 ZNF362 SUGP2 MIS18A FHL1 METAP2 CIP2A PSMC4 DIMT1 RPS7 QPCTL CFP MOGS TRIP6 CCDC124 RNF2 MYCBP2 MLEC GRSF1 SF1 YTHDC2 DMD MRPL39 RPL26 ZNF771 MPHOSPH6 PKM ASPM HMGB2 PLAA RPS6KA3 SMC2 HSPH1 WDR5 FMR1 PWP1 SLC16A1 SPOUT1 PFN1 GTPBP10 PCDHA6 STARD9 CHLSN RBPJ CPNE3 TUBB6 PUF60 H2AC4 MYO1C YWHAH MRTO4 APEX1 EIF2B4 ZBTB7A MTREX RPL17 TUBA1A RMND5A STRAP TMED1 LARP4B PDHX FARSB PAFAH1B2 MRPL24 MYBBP1A NDUFS1 GTPBP4 SEC16A PYCR3 RNH1 NAA15 RTCA HNRNPA3 ASCC3 EXOSC1 SLC25A25 SYNCRIP AMOT NMT1 NCAPH2 MRI1 CSNK1A1 GTF3C5 ASCC1 ALDOA HOXA13 DPM1 PELO PRPF31 ASCC2 NIFK KIF22 TEAD4 FAU ZNF773 SEC23A TNRC6A SF3B1 AIFM1 HAT1 NUP188 ZCCHC3 RFC2 TCAF1 ANXA7 GANAB SARS1 IPO4 CNOT3 MED19 SMOC1 ZFPM2 MRPL22 PLRG1 RPL36A PURB HDHD5 PPIB SMAD1 PHF5A PRRC2A ACTR2 PRMT1 RPL14 ELOB ABCF1 MRPL48 WRNIP1 MYEF2 REPS1 AARS1 USP9X LYAR DEK GMPPB RPS10 VIM ZNF721 WDR46 GTPBP3 PDCD4 MAP2K7 THOC3 TOE1 HDAC2 WDR18 SPATS2 SMARCD1 TUBB4B FXR2 ALYREF NOP56 RPS19 MMS19 PHGDH EIF4H OR5AC2 ZNF184 PDIA5 MRPS9 RTKN OSTC PRPF4 PSMC1 TMA16 NOP58 RPS23 PA2G4 PGAM5 MRPS28 RPL36AL U2AF1 ZNF275 PSMC3 RFC3 BSG MCM3 APOE GIGYF2 CHD9 PABPN1 ZNF346 TSR1 TIMMDC1 CSNK1G1 RPL7L1 ZKSCAN8 TM9SF3 CEP350 PRDX4 ARGLU1 ALB DDOST G3BP2 DHX30 TAGLN2 RPL7 PSMD11 PFKP SBF1 NOC2L SUCLG1 PIN1 AHSA1 DNAJB6 LAP3 TBX3 NF2 AARS2 RPL23 NAT10 RBM6 PRPF39 PNN PAK1IP1 HSD17B12 RBM39 KPNA2 RPIA IGHMBP2 PCK2 IPO5 DDX50 PRKRA STX12 PBDC1 MRPL38 HNRNPA0 TNPO1 SAE1 DDX18 CTNND1 DDX31 ZNF787 ACTL6A FBL CNIH4 EEF2 PUM3 SNRNP70 MAPK1 MARK2 DNAAF5 DNAJC7 RPL21 DEPDC1B NUMB CKB YTHDF1 RCC2 SRSF2 RARS1 ACTB KAT2A MRPL3 PSMB2 MAGT1 IQCB1 CSNK1D CPSF1 HNRNPK ATP1A1 PES1 RFC1 HSP90AA1 POLDIP3 ARHGEF2 PAICS FGB MGAT4B XRN2 ZNF24 PCNA ZYG11B HOXA5 ASNS RPL22L1 IPO9 KRT14 GCAT SSB ABCB7 IRS4 WDR55 ZNF800 ADRM1 CLN6 ECT2 IK RPA3 GTF3C1 TCOF1 EIF4G2 KPRP SMARCC1 CEBPB RPS27L DLAT AKAP8L MDK MEX3A ACTR3 UTP18 URB2 TBL3 RPN1 DHX15 DHX36 U2AF2 HAX1 ERI1 IMMT DNAJC8 KRT6A BPTF RPL28 C15orf61 HNRNPC AATF EMG1 DST SMAD3 RPS28 DDX10 ZNF768 DNAJA2 OTUD6B PFKM NCBP1 SRSF1 HADH NOLC1 THUMPD1 MRPL43 USP39 CAPRIN1 PHB1 YPEL5 ZNF16 RPL19 TSLIG3A ARPC4 HOXA10 EIF3C POLD1 INO80B SCAPER LLPH LANCL1 KHDRBS3 RBMX2 ANP32A RPN2 ZW10 PRPF40A RPL35A C11orf98 NUDT21 GSTO1 ZMYM2 PLBD2 FLII KNOP1 UBAP2L SDF2L1 GPX5 THAP12 CAP1 CIAO2B ZC3HAV1 TRAF7 ATXN10 TRIP4 AP2M1 RECQL VARS2 ZC3HAV1L ZC3H8 NKX2-5 SFXN4 SEC13 FXR1 MSH6 CUL3 ZNF84 SERF2 TRA2A TFCP2 CPSF3 RBM22 TRAPPC9 HSD17B4 TOP2A RBM8A BCL11A DNAJC9 H1-10 EDF1 CMAS PELP1 PRDX3 RPL32 SNRPA1 PPP2CB ISL1 BAG2 FYTTD1 GSPT2 PHF8 HMG20A PSMB5 HACD3 ASTE1 RRP9 ADAR STT3A EXOSC9 MAP7 TSN SON RBM10 AFG2A CSRP2 AGK CAMK2B LTV1 POLR2E CHP1 DNAJC10 LONP1 GPRASP2 KRT81 FIP1L1 TIMM29 MRPL40 ZMYM3 STAT1 MRPL18 TCF25 ZSCAN26 HADHA MYH10 TLN1 CAND1 CCDC59 ELAVL1 ANGEL1 PDCD11 RPLP1 UPF1 TFG MAGED1 LIMD1 HERC5 SF3B6 VCP PHB2 MIB1 MYO5A HK2 RPS16 ETFA CEP78 SRSF5 CDX2 UTP15 ENO1 EIF2S2 ILF3 C1QA HNRNPLL NOM1 SLTM NSUN5 ACAD9 ACIN1 PLOD1 XRCC6 LAMP2 DHCR7 THUMPD3 ESYT2 RPS21 TRADD RUVBL2 POLE LARS1 CHD4 DNAJC21 MOV10 RPS2 VAPA LRRC47 PIP4P1 SETD7 CTU1 SRP14 NISCH C3 KRT33A SCO2 ACTC1 PROX1 LMNA KDM5C CBS ANKRD17 IARS1 RPS27A DDX6 RBM28 KLHL11 AP2A2 HEATR3 CDC5L EEF1G SKIC3 CHID1 RBBP7 POLR3E MRPS12 DDX24 TES PRRC2C RSBN1L SAV1 ANXA5 TUBB BUB3 EIF6 RPS27 NUMA1 EIF2B3 CKMT1A PSMC6 POM121C CSE1L PPP2R1A PREB RPP38 RANBP1 NAA10 TMED7-TICAM2 DDX55 YTHDC1 AHCY RPF2 DSP CSTF3 PRDX6 ZNF598 SNRPD2 RFC5 PRKDC EXOSC5 MRPS11 PCBP2 DENR TOP3B PPP6R1 PDCD6 FBXW4 RBM34 C8orf33 NDUFS8 IGF2BP3 CNBP SNRPD1 NOP14 EEF1D RPL10 PSMD2 TRMT2A IGF2BP1 SND1 PSMA3 FOXK1 PTGES2 HSPA9 TRIP13 OPA3 IPO8 TRAM1 WDR26 ATIC SUPT16H SERBP1 MEPCE ALG1 ISYNA1 TUBB3 MCM4 EXOSC4 ZNF689 TELO2 CDK16 MAF MBD3 RPS5 XPOT CCT8 RPS3 BUD23 ALKBH5 SPOP NFX1 PPIA DKC1 GLI3 GTF3C3 EFTUD2 GPATCH2 CTPS2 LMNB2 TRIM56 PARP1 PHF6 EIF5 RPL29 RPL35 YTHDF3 RPL27A OGT SRSF7 MAP3K20 ZNF687 RACGAP1 NOD1 USP7 IFRD2 GATD1 RPP14 EIF4E2 IQSEC1 GNE COIL MRPL23 RPL37 POLR3A MTNAP1 CNP ILK TGIF2 TRIM27 CORO7 ACTBL2 CSDE1 RBM15B SLC7A7 RPS13 IMPDH2 PUS1 SEC61A1 RICTOR RRBP1 SNRPF NTHL1 MTOR MRPS18B MRE11 SHMT2 RPLP2 ABT1 H1-0 RPL4 AHCYL2 H1-4 P4HA1 HNRNPM SRBD1 PRPF8 TSLIG3B LIG4 SCAF4 BUD13 XRCC1 PANK4 DDX11 RPS17 ATAD5 NHEJ1 KIF23 ZNF316 KRT8 SSR4 POLR3C ANKFY1 ZNF408 SNX27 CHD3 UPF3B BLM RPS24 PHC2 PSMC5 NVL POLRMT TMCO1 KARS1 FBXL12 GSN NARS1 SNRPE NCOA5 PCBP1 SBDS PSIP1 TMPO TRMT112 DTX2 SNRPB HECA MTDH ACTN1 TDP1 LAS1L AGO3 FAM193A ZFP90 RPS20 HJURP HOXD13 TONSL DYNLRB2 ZNF436 VWA8 SRP72 HNRNPH3 RNF213 EIF5A KRI1 HNRNPAB RALY ERLIN1 MAZ ELOC CHD2 WDR1 RANBP9 DNAJB12 C1orf35 ACADM TFAM SUCLA2 RAVER1 TRIM11 MYL12A TPM3 RDX RPL6 RIOX2 UTP3 FBXL3 POLR3B RSBN1 CCDC86 NUFIP2 SETD3 FUBP1 ZBTB10 AGO1 RNPEP RPP30 MT-CO2 G3BP1 DDX3X FER ARFGEF2 RANBP10 CBLL1 PRDX1 GRWD1 HNRNPF CAD EME1 IQGAP1 PHC1 HARS2 GNL3L POLE2 SGF29 TARDBP PGRMC1 AFG3L2 RPF1 MRM3 NDUFB10 C18orf21 UCK2 MRPS34 MCM6 MKI67 ACSL3 ANKRD28 USP10 LDHA PRC1 ATP5MF-PTCD1 SNRNP200 MATR3 ATAD3B DRG1 HOOK1 PNKP CNOT1 NUSAP1 TOR2A NFXL1 HNRNPUL1 RAD50 MTHFD1 GAPDH PPP1R10 POLR3D WDR3 TECR MYH9 AKAP8 MPG ZC3H7A SMN1 CNOT9 EIF4E EWSR1 HSPBP1 MRPL55 SART1 MCAT ZNF772 H2BC11 RPLP0 BCKDK GTPBP1 ZKSCAN4 EIF3B RPS6 DECR1 FAM199X NOL6 COQ8A SEC22B DNAJA1 VDAC2 ILF2 TARS2 SFXN1 EARS2 SRP54 NDUFA9 YLPM1 NUP93 HNRNPA2B1 FKBP4 CTPS1 PDHA1 NCAPD3 MICU1 MRPL47 KPNA1 SAFB SEC61B SMARCA1 TFB1M LLGL1 PPM1F NOP53 EIF2S1 ASPH DDX17 POP7 BAZ1B ZNF66 ZNF630 CXXC1 TRIM21 SRP68 KRT36 RPS8 IGLL5 CDC7 VPS33A HOXA11 POLR1A BBX CDC20 PTCD3 NCBP2 NME1-NME2 PLK1 RPL3 HNRNPR HYPK FRG1 NOL11 CDC6 CDC42EP1 STUB1 STT3B CKAP5 TRIM32 IDH2 CBR1 RRP12 TIMELESS HDLBP STRBP AKAP17A LRCH2 CALU TRIM26 NCDN MRPL4 ZNF384 SRSF10 TUBB2A ZNF281 TRAF2 PARP2 DIPK2A EXOSC7 SETD2 NDUFA13 EEF1A1 EXOSC6 RNGTT PDCD6IP TUBG1 FKBP8 GCDH POLB KRT9 RAB29 ALG10 POLR2A POLR3F CSNK2A1 UBE2G2 PDLIM5 BCAS2 EIF5B FSCN1 EIF4A1 YWHAQ DECR2 DDX28 NR2F6 FUBP3 EIF3E H2BC12 EIF3A PRPS1 SF3A1 ELP6 WDR59 REPIN1 NUDT18 HP1BP3 LUC7L CYC1 BRIX1 RPL7A SRSF3 MRPS22 NKRF SF3A2 RAB6B CKAP4 CCDC167 SNRPB2 NUP205 NCBP3 HTATSF1 ATAD3A RPL10A ETF1 PUM1 PTBP3 WDR36 RPS15A TSPYL2 MAGED2 DHX16 PSMD3 RBM14 DARS1 NUP210 TOP2B KIF11 YWHAZ RSL1D1 RPL11 ZFPM1 CHD1L BMS1 HSPA5 DHCR24 RAN AGO2 RPL22 SMC4 DDX52 H2AC12 MCMBP ANKHD1 CANX PPP1CC ONECUT1 RPL36 LSM4 ANKZF1 LARP7 VPS4B SNRPG FAM76A DDX23 RRP15 SFPQ DLX5 SLC25A13 FTSJ3 CCDC137 STK39 MTHFD1L AGL SLC25A10 ACADSB NDUFS7 TEX10 HSPA4 SNRPD3 FLNA MTO1 CREBBP CCT5 PYCR1 AP2S1 TM9SF4 TNRC6B FOXC1 C5 KRT16 CIAO1 GTF2H2C SNTB2 TPP1 MFAP4 USP5 PSMD1 ZNF574 ATP5F1A GEMIN4 SUB1 XRN1 VTN NCLN ATP5F1B MPHOSPH10 DDX56 DDX54 HACL2 EIF3G DTNA ZNF420 UHRF1 CDK5RAP1 RPL26L1 CTNNBL1 LSM3 SLC3A2 TUBGCP6 SRP9 RPS26 ZNF14 MSTO1 LIG3 LIMS1 NPEPPS POLR2H TMED10 CD96 NCAPG SATB2 REXO4 EPB41L5 PDLIM7 MPST KIFC1 WDR76 TIMM50 RCN2 PURA DDX41 LMNB1 SRSF9 YWHAE SLIT2 NKAP APRT RNF114 RPS3A HOXA9 PPAN MCM2 RACK1 YTHDF2 ARMCX3 RPP25 ACSL1 RPS11 NDUFAF4 HADHB SLC25A1 ADSL RAE1 HSPA8 HSPA14 PRP4K TCP1 ATXN2 HUWE1 TK1 DNM2 RPL13 SRPK2 PRPF19 HTRA2 ELOA NAP1L4 ZFP30 CHTF18 POP5 AP2A1 PRPS2 MAGED4 QRICH1 FBXO11 RPL15 NOC4L UQCRC1 DHX37 RPUSD3 APTX DHX57 SDAD1 XPNPEP1 MRPL41 MID2 RPL38 POLR1D ACTR1B ARHGEF40 CCT2 XPC ABCD3 SRPK1 ABCF2 POLR1E FASN HSPB1 POP4 RPS12 PDHB DDX39A PPFIA3 CCT7 MRPL28 PSMB6 TRIM3 EHD4 PAN2 ECD LPCAT1
Column: mmc2.xlsx-Table_S3_related_to_Figure_5-Unnamed_2
Caption: validated by the results of tandem affinity purification performed using GATA4 as the bait (**Table S3**)  Table S3. GATA4-interacting proteins in HEK293T cells, related to Figure 5

Paper: PMC10040382
